Paper: PMC7005411
Source: Rummagene, which extracts columns of genes from supplementary tables. Genes are given as human symbols even where the study used another organism, and not in the table's order.

Column: fcell-08-00025.nxml--Gene
Caption: in the levels of ligands and receptors in primary or metastatic human breast cancer (**Table 1**)  Comprehensive overview of ligand (WNT1-16) and receptor (FZD1-10, LRP5-6, ROR1-2, RYK, PTK) genes and their implication in human breast cancer based on a survey of the primary literatureWNT1WNT2WNT2BWNT3WNT3AWNT4WNT5AWNT5BWNT6WNT7AWNT7BWNT8AWNT8BWNT9AWNT9BWNT10AWNT10BWNT11WNT16FZD1FZD2FZD3FZD4FZD5FZD6FZD7FZD8FZD9FZD10LRP5LRP6ROR1ROR2RYKPTK7
Genes (35): ROR2, WNT16, WNT8B, FZD7, FZD2, PTK7, WNT9A, LRP5, WNT8A, WNT3A, FZD10, FZD1, WNT10B, FZD3, WNT2B, RYK, WNT5B, WNT1, FZD9, FZD5, WNT4, WNT6, FZD8, WNT7A, WNT11, FZD4, LRP6, WNT10A, FZD6, WNT2, WNT7B, WNT5A, WNT3, ROR1, WNT9B
